Paper: PMC11780320 (part 10 of 15)
Source: Rummagene, which extracts columns of genes from supplementary tables. Genes are given as human symbols even where the study used another organism, and not in the table's order.

Column: ALZ-21-e14375-s001.xlsx-modules_DLB-M6_RNA_splicing
Genes (320): AAMP ABCF2 ABHD6 ACAP2 ADAR ADNP ADORA1 ADPRHL1 AGFG1 AGPS AIP AKAP11 ALG5 ANKRD46 APC APOO ARB2A ARFGAP2 ARID1B ARMC6 ASH2L ATG14 ATG4B ATIC ATP7A ATXN2L AUP1 BAG5 BAZ1B BCAP31 BECN1 BICD1 BLOC1S4 BPTF BTBD2 BTF3 C3orf38 C7orf25 CAMK2G CAPN7 CAPRIN1 CARM1 CASP3 CAVIN2 CBX7 CCAR2 CCDC186 CCP110 CDC40 CDC42 CELF1 CHD2 CHD3 CHD6 CHD8 CHN1 CHN2 CISD2 CLIC6 COMMD7 COPB2 COPG2 CPSF3 CRNKL1 CRP CSE1L CTDP1 CTNNBL1 CUEDC2 CWC27 CYP27A1 DDX1 DDX3X DDX46 DHCR24 DHRS7 DHX16 DIS3L2 DNAJC2 DNMT1 DYNLRB1 DYNLT1 DYSF ECPAS ECSIT EIF2A EIF2AK4 EIF2B3 EIF4G2 ELOB ELP1 EMILIN2 EPB42 EXOC4 EXOC5 EXOSC10 FAR1 FBL FECH FIP1L1 FLII FOXJ3 G3BP1 GABRD GAS6 GBE1 GCC2 GNG11 GNG5 GOLGA3 GOLGB1 GYPC HCCS HLA-E HLTF HM13 HMGCS1 HNRNPA1 HNRNPA3 HNRNPR HNRNPUL2 HPF1 HSD17B12 HSP90B1 HTATIP2 IFI16 IFIT5 IFT74 IMPDH2 IQGAP2 ITCH KCTD10 KIF1B KIF2A KIF5A KMT2A KNG1 KYAT1 LOC102724594 LRPAP1 LUC7L LUC7L3 MAP3K10 MAP3K4 MAP9 MAPRE2 MBNL2 MCCC1 MEPCE MPZL1 MSH2 MTHFD1 MTHFR MTMR7 MTUS2 MXRA7 MYBBP1A NAA35 NAMPT NAPG NAT10 NAV3 NBN NCK1 NES NFKB1 NOAZFP NOP58 NOSTRIN NOTCH2 NRBP1 NSD3 NSDHL NUCB2 NUP133 NUP214 OBSL1 OPTN ORMDL2 PBRM1 PDIA3 PDLIM1 PDZD8 PFKL PFN2 PHLPP2 PLAA PLEKHA2 PLEKHM2 PMM2 POGZ POLR2B PPHLN1 PPID PPIE PPWD1 PRP4K PRPF3 PRPF8 PRUNE2 PSMC1 PSMC4 PSMD12 PTGES3 PTPN23 PTRH2 PTRHD1 QARS1 QRICH1 RAD50 RALBP1 RANGAP1 RASSF2 RBM26 RBM5 RCC1 RECK RETREG1 RETSAT RIF1 RNF157 RNF20 RNF25 RPL35A RPRD1A RPRD2 RPS6KA5 RRAS2 RRM2B RTN4 RTRAF RUFY3 RUVBL1 SAE1 SART3 SCP2 SCRG1 SEC11C SESTD1 SHC2 SIN3A SKIC8 SLC33A1 SLC4A1AP SLK SMCHD1 SMG8 SNRNP200 SNX9 SON SPA17 SPART SPECC1L SPTA1 SQSTM1 SRGAP2 SRR STRAP STXBP3 STXBP6 SUGP1 SUPT6H SURF4 SURF6 SUSD2 SV2C SYMPK TAGLN TBC1D4 TCN2 TECR TERF2IP TES TFCP2 THOC3 TLN2 TMED1 TMOD1 TOMM5 TRIM25 TSLIG3B TTC5 TUBA1C TXNDC5 U2SURP UACA UBA2 UBA6 UBAP1 UBASH3B UBE4A UBR1 UBR7 UFL1 UMPS UPRT USP10 USP25 USP4 VIRMA VMP1 VPS25 VPS28 VPS33B VPS37A WAPL WDR1 WDR53 XK XRCC5 XRCC6 ZC3H11A ZC3H15 ZCCHC17 ZMIZ1 ZMYM2 ZMYND11 ZNF326 ZNF638 ZSWIM8

Column: ALZ-21-e14375-s001.xlsx-modules_DLB-M7_RNA_splicing
Genes (1551): AAMDC AARS1 AASS ABCC4 ABCF1 ABHD14B ABI3BP ABRAXAS2 ACAA2 ACADM ACADSB ACADVL ACAT2 ACBD3 ACIN1 ACLY ACOX2 ACTR10 ACTR1A ACYP1 ADAM10 ADAM17 ADAP1 ADCY8 ADD3 ADH1B ADH5 ADIRF ADISSP ADRM1 ADSL AFF4 AFTPH AGA AGO1 AGO2 AHCTF1 AHCY AHDC1 AHNAK AHSA1 AHSG AIDA AIF1 AIF1L AIMP1 AK1 AK2 AK3 AKAP12 AKAP17A AKAP19 AKAP6 AKAP8 AKR1A1 AKT3 AKTIP ALCAM ALDH1A1 ALDH1L1 ALDOB ALOX5 ALYREF AMER2 ANK3 ANKRD13A ANO6 ANP32A ANP32B ANPEP ANXA1 ANXA2 ANXA3 ANXA4 AP1B1 APAF1 APEH APEX1 APIP APLP1 APOBR AQP1 ARAP2 ARGLU1 ARHGAP25 ARHGDIA ARHGDIB ARHGEF40 ARHGEF6 ARID1A ARID2 ARK2N ARL3 ARL8A ARMH3 ARPC1B ARPC2 ARPC5 ARPIN ARVCF AS3MT ASCC1 ASCC3 ASDURF ASS1 ATE1 ATF2 ATG16L1 ATG4C ATL3 ATP11A ATP1A2 ATP5F1E ATP6V1E1 ATP6V1G1 ATRN ATXN1 ATXN2 AVEN B2M BAG1 BAG3 BBS4 BCAM BCL2L1 BCLAF1 BICD2 BIN3 BIRC2 BKGD BLOC1S2 BLOC1S5 BLVRA BMI1 BOD1L1 BRAP BRD2 BRD3 BRD4 BRD8 BROX BSG BST2 BTBD8 BTD BTF3L4 BUD31 BZW1 BZW2 C15orf40 C18orf32 C19orf53 C1S C1orf198 C1orf52 C4A C4BPB C5orf22 C7 C9orf78 CA2 CA5B CAB39 CAB39L CACYBP CALB1 CALCOCO2 CALM1 CALR CALU CAMSAP2 CAND1 CAPG CAPN2 CAPNS1 CAPS CAPZA1 CAPZB CARS1 CASC3 CASKIN2 CBLN2 CBR1 CBR4 CBX1 CBX3 CBX5 CCAR1 CCDC12 CCDC124 CCDC22 CCDC25 CCDC43 CCDC6 CCDC91 CCNK CCT2 CCT5 CCT6A CD14 CD2AP CD38 CD44 CD46 CD53 CD81 CD82 CD9 CD99 CDC26 CDC37 CDC37L1 CDC5L CDC73 CDH11 CDH19 CDH20 CDKN1B CDKN2AIP CDR2L CDV3 CEP41 CEP97 CERK CETN2 CFAP298 CFAP36 CFDP1 CFL1 CFL2 CGGBP1 CHD4 CHERP CHI3L1 CHM CHML CHMP1B CHMP2B CHMP3 CHMP4A CHMP4B CHMP6 CHMP7 CHORDC1 CHTOP CIAO3 CIC CIRBP CKAP5 CLDN10 CLIC1 CLIC4 CLIP1 CLIP2 CLIP4 CLMN CLN5 CLNS1A CLTA CLTB CMAS CMBL CMC4 CMPK1 CNBP CNDP2 CNIH3 CNOT10 CNOT3 CNOT7 CNP COBLL1 COLGALT2 COMMD6 COPS2 COPS3 COPS5 COPS7A COPZ1 CORO1C COTL1 CPLX1 CPNE1 CPNE2 CPNE3 CPQ CPS1 CPSF6 CPSF7 CRACD CREB1 CREBBP CRIM1 CRIP1 CRIP2 CRK CROT CRYAB CRYBG3 CSRP1 CSRP3 CSTA CSTB CSTF3 CTCF CTH CTNNA3 CTNNBIP1 CTPS2 CTR9 CTSA CTSB CTSH CTSL CTSS CTSZ CTTN CTTNBP2 CTTNBP2NL CUL1 CUL2 CUL4A CWC15 CYGB CYRIA CYTH3 CZIB DAAM2 DAB2 DCTD DCTN1 DCTN2 DCTN3 DCTN5 DCTN6 DDX18 DDX21 DDX23 DDX24 DDX39B DEK DENND11 DENND3 DENND5A DENR DEPTOR DERA DFFA DGUOK DHODH DHRS4 DHX29 DHX38 DIDO1 DKC1 DLG5 DMD DNAJC12 DNAJC17 DNAJC7 DNAJC8 DNAJC9 DNAL1 DNER DNMT3A DOCK1 DOCK10 DOCK11 DOCK2 DOCK5 DPCD DPF2 DPH5 DPYSL2 DPYSL3 DR1 DRAP1 DRG1 DSTN DTD2 DTNBP1 DUSP14 DYNC1LI2 DYNLL2 ECHDC1 ECI2 EDF1 EEA1 EEF1A1 EEF1B2 EEF1G EEF2 EFEMP1 EFHD1 EFTUD2 EGFR EIF2S2 EIF3B EIF3C EIF3F EIF3G EIF3H EIF3I EIF3J EIF4B EIF4E EIF4EBP1 EIF4G1 EIF5 EIF5B ELAC1 ELAC2 ELAVL3 ELMO1 ELOC ELOF1 ELP4 EMC2 ENDOD1 ENO1 ENOPH1 ENPP4 ENPP6 ENSA EPB41 EPB41L2 EPB41L3 EPB41L5 EPRS1 EPS15 EPS15L1 EPS8 ERBIN ERH ERI3 ERICH3 ERICH5 ERLIN1 ERLIN2 ERO1B ERP29 ESD ETF1 EVL EWSR1 EXOSC7 EXOSC8 EXOSC9 FABP3 FABP5 FAF1 FAH FAIM FAM114A1 FAM120A FAM13A FAM13C FAM169A FAM3C FAM76A FAS FBP1 FBP2 FBXL18 FBXO21 FBXO44 FCER1G FCSK FDXR FEN1 FERMT2 FERMT3 FGD4 FGF12 FHIP1B FIS1 FKBP10 FKBP15 FKBP3 FKBP4 FKBP5 FLNB FLNC FMC1 FMN1 FNBP1 FNDC3A FNTB FOCAD FOLH1 FPGT FRMD5 FRYL FSTL1 FTH1 FTL FTO GAB1 GABARAP GABARAPL2 GALK2 GALM GALNT7 GAREM1 GARS1 GART GAS7 GATAD2B GBP1 GBP2 GCLC GCLM GDI2 GEMIN5 GFAP GFUS GGA3 GGCT GGH GID8 GIGYF2 GIMAP4 GJA1 GJB6 GLCCI1 GLIPR2 GLMN GLOD4 GLRX3 GLTP GLUD2 GLYR1 GM2A GMFB GMFG GMPR GMPR2 GMPS GNA13 GNB4 GNG12 GNPDA2 GOLGA1 GOLGA4 GOLIM4 GOLPH3 GPALPP1 GPATCH11 GPATCH8 GPC4 GPCPD1 GPD1 GPI GPR37 GPS2 GPX4 GRB2 GRSF1 GSN GSPT1 GSR GSTCD GSTM3 GSTP1 GTF2F1 GUCY1A1 H1-0 H1-2 H1-4 H2AX H6PD HADH HADHA HADHB HAGH HAGHL HARS1 HBB HBS1L HCLS1 HDAC2 HDGF HDGFL3 HDHD2 HEBP1 HGS HIBCH HID1 HIP1 HIP1R HIVEP2 HLCS HMBS HMG20A HMGB1 HMGB2 HMGB3 HMGN1 HMGN3 HMGN4 HMGN5 HNMT HNRNPAB HNRNPDL HNRNPL HNRNPU HP1BP3 HSD17B4 HSDL2 HSP90AA1 HSP90AB1 HSPA1A HSPA1L HSPA4 HSPA4L HSPA8 HSPB6 HSPB8 HSPE1 HSPH1 HTATSF1 HVCN1 IAH1 IDE IDH1 IDI1 IDNK IFI27L2 IFIT3 IFT81 IK IKBKG IL1RAP IL6ST ILDR2 ILF3 ILK ILKAP IMPA1 IMPACT ING1 INPP5D INSR INTS13 IP6K1 IQGAP1 IREB2 IRF2BP1 IRF2BP2 IRF2BPL IRGQ ISOC1 ISY1 ITGA1 ITGA2 ITGA3 ITGA6 ITGAL ITGB1 ITIH5 ITPKB ITPR2 IVNS1ABP JAKMIP2 JAM2 JAM3 JOSD1 JUNB JUND JUP KANK1 KAT8 KATNAL1 KCTD4 KDM1A KDSR KHDRBS1 KIAA0930 KIAA1143 KIF5B KIF5C KLC1 KLC2 KLC4 KLHL3 KPNA3 KPNA4 KRT1 KRT5 KTN1 L3HYPDH LAMA1 LAMP1 LAP3 LARP1 LARP4B LARP6 LARP7 LASP1 LDHB LEO1 LGALS3BP LHPP LIMS1 LIN7C LMBRD1 LMCD1 LMNB1 LMNB2 LONRF2 LPCAT2 LRATD2 LRP2 LRRC47 LRRC59 LRRFIP1 LRRFIP2 LRRN1 LSM12 LSM14A LSM4 LSM7 LTA4H LUM LUZP1 LXN LY75 LYAR LYPLA1 LZIC LZTFL1 MAD1L1 MAF1 MAGOH MAP1A MAP1B MAP2K2 MAP4K4 MAPDA MAPK1 MAPK4 MAPKAPK2 MAPRE1 MAPRE3 MAPT MARCKS MARCKSL1 MAT2A MATN2 MBD2 MBD3 MCAM MCFD2 MCMBP MCTP1 MDC1 MDH1 MECP2 MED1 MED22 MEF2D MEGF10 MEGF9 METTL14 MFAP1 MGMT MGST1 MICALL2 MID1 MIER1 MIF MIF4GD MINDY3 MIX23 MLYCD MOB1B MOB3A MOCS1 MOCS2 MOCS3 MOSPD2 MPDZ MPHOSPH8 MRC2 MRE11 MRPL17 MRTFA MSL1 MSN MTA2 MTDH MTHFS MTM1 MTMR12 MTPN MTR MTREX MTSS1 MTURN MTUS1 MVB12B MVP MYCBP MYD88 MYDGF MYEF2 MYH7B MYH9 MYL6 MYO1D MYO1E MYO9B N4BP1 NAA10 NAA15 NACAD NADK NAE1 NANS NAP1L1 NAP1L4 NASP NCAM1 NCBP1 NCKAP1L NCOR2 NDE1 NEBL NECTIN2 NEDD8 NELFA NEMF NF2 NFIA NFIB NFIC NGFR NHERF1 NHLRC2 NIFK NISCH NIT2 NLN NMD3 NME1 NMI NMNAT1 NMT2 NOL7 NOL9 NOLC1 NOP56 NOTCH1 NPC2 NPEPL1 NPM1 NQO1 NQO2 NRAS NRBP2 NRDC NSFL1C NT5E NUCB1 NUCLEOLIN NUDC NUDCD1 NUDCD2 NUDCD3 NUDT1 NUDT12 NUDT15 NUDT16L1 NUDT5 NUP153 NUP155 NUP50 NUP58 NUP62 NUP98 NUTF2 NXF1 OARD1 OGA OLA1 OMG OPALIN OSBP2 OSBPL11 OSBPL1A OSBPL7 OSCP1 OSTF1 OTUD4 OTUD6B OTUD7B OXNAD1 P2RX7 P4HB PA2G4 PABPC1 PACSIN2 PADI2 PAFAH1B1 PAG1 PAICS PAIP1 PAK1 PAK1IP1 PAK2 PALLD PALM PALS1 PAPOLA PAPSS1 PARD3B PARK7 PARP1 PARP4 PARVA PBDC1 PCBD2 PCF11 PCIF1 PCNA PCNP PDAP1 PDCD10 PDCD6IP PDCL3 PDE12 PDE4DIP PDIA4 PDLIM3 PDLIM5 PDS5A PDS5B PEA15 PEBP1 PECAM1 PES1 PEX19 PFDN1 PFDN2 PFDN5 PFDN6 PFN1 PFN2 PGAM2 PGGT1B PGK1 PGK2 PGM1 PGM2 PHACTR2 PHACTR3 PHACTR4 PHAX PHF14 PHF2 PHF3 PHF6 PHGDH PHIP PHLDB1 PHLPP1 PHPT1 PHYH PICALM PIEZO1 PIK3CA PIK3CB PIK3R1 PIKFYVE PIPOX PIR PLA2G12A PLCB1 PLCB2 PLCL1 PLD2 PLEKHB1 PLEKHG3 PLPP3 PLRG1 PLS1 PLS3 PLXNB3 PML PNISR PNKP PNN PNPO POFUT2 POGLUT3 POLDIP3 POLR2A POLR2K POLR2M POLR3A POLR3F POM121C POP1 POTEI POTEJ PPA1 PPA2 PPCS PPFIA1 PPIB PPIF PPIG PPIL4 PPM1B PPM1G PPME1 PPP1CB PPP1R10 PPP1R12A PPP1R12B PPP1R2 PPP2CA PPP2R1A PPP2R1B PPP2R5A PPP3R1 PPTC7 PRAM1 PRDX1 PRDX3 PRDX4 PRDX6 PREP PREPL PRKACA PRKAR1A PRKCA PRKDC PRKG1 PRKRIP1 PRMT1 PRPF19 PRPF38A PRPF38B PRPF40A PRRC2C PRTFDC1 PSD2 PSIP1 PSMA3 PSMA6 PSMA7 PSMB7 PSMC2 PSMD10 PSMD14 PSMD3 PSMD6 PSME1 PSME2 PSME3IP1 PSME4 PSMG1 PSPC1 PTAR1 PTBP2 PTER PTGR1 PTPN1 PTPN13 PTPN18 PTPN6 PTPRC PTPRD PTPRJ PTPRZ1 PTS PUDP PUF60 PVALB PWP1 PXN PYGB PYM1 QDPR QPRT RAB18 RAB21 RAB23 RAB34 RAB5B RAB6B RAB7A RAB8A RAB8B RABEP1 RABEPK RABGAP1 RABGAP1L RABGEF1 RABGGTA RABL6 RACK1 RAD21 RAD23A RALA RALB RALY RAMAC RAN RAPH1 RARS1 RASA3 RASSF8 RBBP5 RBBP6 RBKS RBM12 RBM17 RBM22 RBM25 RBM8A RBP1 RCC2 RCSD1 RECQL REEP5 RELL1 REPIN1 RERE RETREG2 RFC1 RFX5 RGL2 RGN RGS3 RHOB RIDA RILPL1 RIMOC1 RIOX2 RMDN1 RMDN3 RNASET2 RNF114 RNF13 RNF169 RNF213 RNMT RNPS1 RO60 ROCK1 ROCK2 RP2 RPA1 RPA2 RPA3 RPAP3 RPE RPGR RPL17 RPL9 RPS19 RPS21 RPS27 RPS27A RPS5 RPS6KA1 RPS6KB1 RPSA RRAGC RRM1 RRS1 RSBN1L RSF1 RSL1D1 RSRC2 RSU1 RTCB RTF1 RTN1 RTN3 RWDD1 S100A1 S100A10 S100A11 S100A4 S100B SAFB SAFB2 SALL2 SAMD9L SAMHD1 SAP18 SAP30BP SARNP SART1 SASH1 SAXO6 SBDS SBF2 SCAF1 SCAF4 SCD SCN4B SCRN1 SCRN3 SDC2 SDC3 SDC4 SEC23B SELENOS SEMA4B SEMA4C SEMA6A SEMA6D SEMA7A SENP8 SEPTIN10 SEPTIN2 SEPTIN4 SEPTIN9 SERF2 SERGEF SERPINB1 SERPINB6 SERPINB8 SERPINB9 SERPINF1 SET SETD7 SETMAR SF3A1 SF3A2 SF3A3 SF3B2 SF3B5 SF3B6 SFSWAP SGCB SGCD SGPL1 SGPP1 SGTA SGTB SH3BGRL SH3KBP1 SH3PXD2B SHROOM2 SIPA1L3 SIRPA SIRT2 SKAP2 SKP1 SLAIN1 SLC16A1 SLC16A2 SLC29A2 SLC2A1 SLC38A10 SLC43A3 SLC6A12 SLTM SMARCA4 SMARCA5 SMARCC2 SMARCE1 SMC1A SMC2 SMC3 SMNDC1 SNAPIN SNCG SNF8 SNRPA1 SNRPC SNRPD1 SNRPD2 SNRPG SNRPN SNW1 SNX1 SNX18 SNX5 SNX6 SOAT1 SOD1 SORT1 SOS1 SOS2 SPAG1 SPAG7 SPAG9 SPARCL1 SPECC1 SPEN SPRED1 SPTAN1 SPTBN1 SREK1 SRGAP1 SRP14 SRP19 SRP68 SRP72 SRP9 SRPK1 SRRM1 SRSF3 SRSF4 SRSF5 SRSF6 SSB SSH3 SSR3 SSRP1 ST13 STAB1 STAG1 STAG2 STAM STAM2 STAMBP STARD10 STARD7 STAT3 STEAP3 STIP1 STK10 STK4 STMN1 STMN2 STX2 STX3 STX4 STX8 STXBP2 SUB1 SUCLG2 SUMO2 SUOX SUPT5H SUSD5 SWAP70 SYK SYNCRIP SYNJ2 SYS1 SYT11 SYTL4 SZRD1 TAF4 TAF6 TAFA2 TAGLN2 TALDO1 TANC1 TAOK3 TARS1 TARS3 TASOR TATDN1 TAX1BP3 TBC1D13 TBC1D2B TBC1D5 TBCC TBCE TBL1XR1 TCEA1 TCEAL1 TCEAL2 TCEAL4 TCEAL7 TCERG1 TCOF1 TCP1 TDRD3 TDRD7 TERF2 TFG TFIP11 THEMIS THG1L THOC1 THOC2 THOC5 THRAP3 THYN1 TIAM2 TIGAR TIPRL TKT TLK2 TLN1 TMCC3 TMCO1 TMEM119 TMEM165 TMEM186 TMEM47 TMEM87A TMEM9 TMF1 TMOD2 TMOD3 TMX1 TMX4 TNS1 TOM1L2 TOMM34 TOP1 TOP2B TOX TP53BP1 TP53BP2 TPI1 TPM4 TPMT TPPP TPPP3 TPR TPT1 TRAFD1 TRAPPC2L TRIAP1 TRIM2 TRIM21 TRIM9 TRIR TRMT112 TRMT5 TRNT1 TSG101 TSLIG2 TSNAX TSPAN5 TSPAN7 TSPAN8 TSPYL4 TSR1 TST TTC1 TTC9 TTC9C TTL TTR TUBB2B TUBG2 TUBGCP4 TUT7 TXLNA TXLNG TXN TXNDC12 TXNDC17 TXNDC9 TXNL1 TYW5 U2AF2 UAP1L1 UBE2F UBE2K UBE2L3 UBE2M UBE2O UBE2R2 UBE3A UBE4B UBFD1 UBL7 UBQLN4 UBXN1 UBXN4 UBXN7 UCHL1 UEVLD UFD1 UFM1 UGDH UNC45A URI1 USP14 USP15 USP48 USP54 USP8 UTRN VAMP8 VAPB VARS1 VAT1 VBP1 VCAM1 VCL VPS37B VPS4B VSIG4 VSNL1 VWA5A WAC WARS1 WASHC2A WASHC2C WASHC4 WBP11 WBP2 WBP4 WDR12 WDR44 WDR45 WDR45B WDR48 WDR5 WDR70 WDR91 WNK1 WWC1 XPC XPO7 XRN2 YARS1 YBX1 YES1 YIPF5 YKT6 YTHDF3 YWHAB YWHAE YWHAG YWHAH YWHAQ YWHAZ ZC2HC1A ZC3H13 ZC3H18 ZC3H4 ZDHHC5 ZEB2 ZER1 ZFAND5 ZFP91 ZFR ZFYVE16 ZHX2 ZHX3 ZMAT2 ZNF24 ZNF512B ZPR1 ZZEF1

Column: ALZ-21-e14375-s001.xlsx-modules_DLB-M8_Unknown
Genes (201): ABI3 ACAT1 ACTR1B ACY1 ACYP2 ADPRS ADSS2 AGL AGO3 AHCYL1 AHCYL2 AKR1C3 AKR7A2 ALDH16A1 ALDOC ALKBH5 AMPD2 ANXA11 ARPC1A ARPP19 ARSB ASPSCR1 ATG7 ATP6V1G2 BAD BCKDHB BMP2K BOLA2 BORCS5 BORCS6 BORCS7 BRCC3 BRIX1 BUB3 C11orf68 CAPN1 CCDC9 CCS CDA CDADC1 CHMP1A CHMP2A CLIP2 CLTC COPRS COPS4 COPS6 COPS7B CORO1B CPNE5 CPPED1 CRKL CRMP1 CRYM CRYZL1 CSAD CUL4B CUL5 CUTC CYTH1 DAG1 DDAH2 DIP2B DNASE2 DOHH DPP3 DPYSL4 DPYSL5 ECH1 EEF1A2 EGLN1 EIF2S1 EIF2S3 ELOA ENO2 EPHX2 ETFB EXOSC6 EZR FUBP1 GCHFR GFPT1 GGPS1 GNAS GON7 GOT1 GPD1L GSDME GSTM4 GTF2F2 HDDC3 HINT3 HMGCL HSPA6 HSPA9 IDH2 IL18 INPP1 IPO5 IPO7 JMJD7 KHSRP KLK6 LANCL1 LANCL2 LGMN LSM8 LSP1 MAGI1 MAPK3 MAVS ME1 MEMO1 MESD METTL26 MPI NADK2 NAGA NAGLU NARS1 NENF NFYB NHEJ1 NOPCHAP1 NUDT18 NUDT3 OSBP OSGEP PACSIN1 PACSIN3 PARG PDE6D PEPD PFDN4 PGM2L1 PITHD1 PITPNA PNOC PPM1F PPP1R11 PPP1R1A PPP4C PRKAR2A PRPSAP2 PSMA2 PSMA5 PSMD9 PTGR2 PTK2 PYGM QNG1 RABEP2 RBBP9 RHOA RHOC RMC1 RNASE1 RPL22 S100A6 SAMD12 SARS1 SAT2 SCPEP1 SCRN2 SEC24C SEPTIN11 SERPINI1 SETD3 SFPQ SIAE SLC2A5 SMOC1 SND1 SNRNP70 SRSF2 SUMO3 SVIP TAGLN3 TANGO2 TANK TBCB THOP1 THTPA THUMPD1 TKFC TMEM132C TP53I3 TRMU TUB TXNRD1 UAP1 UBE2L6 UBE2N UBE2V2 UFC1 UROS VSTM2A WWC3 XPNPEP1 ZNF207 ZYX

Column: ALZ-21-e14375-s001.xlsx-modules_DLB-M9_Mitochondrial
Genes (801): AARSD1 ABCB6 ABCC5 ABCD2 ABCD3 ABHD12 ACAD9 ACAN ACBD6 ACOT8 ACSBG1 ACSF2 ACSL6 ACSS2 ACTL6B ACTR3B ADAM23 ADCY2 ADCY3 ADCY5 ADD3 AGAP3 AGPAT5 AKAP1 AKAP9 AKT1 ANAPC1 ANO10 AP1G1 AP1S2 AP4S1 APBA1 APBB1 APMAP APOE APOOL ARCN1 ARFGEF2 ARFGEF3 ARHGAP1 ARHGAP39 ARHGAP44 ARHGEF12 ARHGEF17 ARHGEF37 ARL6IP5 ARMC1 ARNT2 ARSA ASB1 ASMTL ASPNAT ATG3 ATL1 ATP13A1 ATP13A2 ATP1B1 ATP1B3 ATP2A2 ATP5F1D ATP5MC1 ATP5ME ATP5MK ATP5PB ATP5PD ATP5PO ATP6AP2 ATP6V1D ATP9A ATRX AUH BAG6 BAIAP2 BAIAP3 BCAP29 BCAS2 BCAT2 BCL2L13 BCL2L2 BCR BET1 BLTP1 BLTP3A BLTP3B BMERB1 BNIP3 BSDC1 C12orf57 C17orf75 C19orf25 C2orf69 CA14 CABP1 CACNB4 CADM4 CALCOCO1 CAMK1 CAMK1G CAMK2B CAMK2D CAMK4 CAMKK1 CAMKK2 CANX CARS2 CAVIN1 CCDC127 CCDC90B CDC23 CDC27 CDC42BPB CDC42EP1 CDH7 CDIP1 CDK5 CDK9 CELF2 CEND1 CENPV CFAP20 CHCHD3 CHCHD6 CIAPIN1 CISD1 CIT CKB CKMT2 CLCN3 CLDND1 CLGN CLIC2 CLIP3 CLPTM1 CLPTM1L CLPX CLTCL1 CLVS1 CMPK2 CNNM1 CNNM2 CNST COA1 COA7 COG1 COG3 COL18A1 COL4A2 COLGALT1 COPB1 COPG1 COQ3 CORO2A COX20 COX4I1 COX5B COX6C COX7A2L COX7C COXFA4 CPNE6 CPNE7 CRABP2 CRELD1 CRELD2 CSDE1 CSNK1A1 CTIF CUL9 CYB561 CYBRD1 DAP3 DAPK1 DARS1 DAZAP1 DBT DCAF1 DCAF11 DCAKD DCUN1D5 DCX DDX41 DDX5 DGKB DGKD DGKH DGKI DIP2C DIS3 DIXDC1 DLGAP1 DLGAP4 DMAC2L DMWD DMXL1 DNAAF9 DNAJA3 DNAJC10 DNAJC11 DNAJC13 DNAJC16 DNLZ DNM3 DOCK7 DPY19L3 DSTYK DUSP23 DVL1 DYNC1H1 DYNC1LI1 EFL1 EHD1 EIF4A1 EIF4A3 EIF5A2 ELAPOR2 ELP2 EMC1 EMD ENTPD6 ENY2 EPHA7 ERBB4 ERGIC3 ERLEC1 EVI5 EVI5L EXOC1 EXOC6 FAIM2 FAM117B FAM162A FAM177A1 FAM217B FAM234A FAM91A1 FASN FASTKD2 FASTKD4 FBLN5 FBXL17 FBXO31 FBXO44 FCHSD2 FHIP2A FIG4 FKBP2 FKBP9 FOXRED1 FSD1L FUCA1 FXR1 FXR2 GDAP1L1 GDPD1 GDPGP1 GFM2 GGA2 GGT7 GLCE GLS GNAL GNG3 GNL1 GNPAT GOLGA2 GOLGA7B GOLM1 GPHRA GPR107 GRIPAP1 GRK5 GRM3 GSTA4 GSTK1 GSTM5 GTF3C3 GUCY1B1 GUF1 H1-5 H2AZ1 HACL1 HACL2 HAPLN3 HARS2 HDLBP HEATR5B HECA HECW2 HLA-A HMOX2 HNRNPA0 HNRNPF HNRNPM HOOK1 HS1BP3 HSCB HSD11B1 HSPA12A HSPG2 HTRA2 HYCC2 HYOU1 IARS2 ICA1L IDH3A IFT27 IGSF9B IMMT INA INPP5F INPP5K IPO11 IPO13 IRS1 ISCA1 JAKMIP3 JMY KANK2 KCNA2 KCNMA1 KCNQ5 KCTD8 KHDRBS2 KHDRBS3 KIAA1549 KIAA1671 KIDINS220 KIF21B KIF3A KIF3B KIFBP KPNA2 KPNB1 KSR1 KYAT3 LACTB LBR LDAH LEMD2 LETM1 LIMK1 LIN7A LMBR1 LMBRD2 LNPK LONP1 LPCAT4 LPIN1 LPIN2 LRP4 LRP8 LRRC40 LRRC8D LRTM2 LYNX1 LYSMD2 LYST LZTR1 LZTS1 MAGED1 MAIP1 MAN1A2 MAOA MAP4 MAP4K2 MAPK8IP3 MARS1 MAST3 MATR3 MCAT MCM3AP METTL13 MGARP MIA3 MICOS13 MID2 MIEF1 MIMS1 MINDY2 MKRN1 MKRN2 MLEC MLF2 MLH1 MMAB MORC2 MORC3 MPP7 MRPL11 MRPL12 MRPL13 MRPL14 MRPL15 MRPL16 MRPL20 MRPL27 MRPL34 MRPL39 MRPL4 MRPL40 MRPL41 MRPL44 MRPL47 MRPL49 MRPS10 MRPS11 MRPS14 MRPS22 MRPS23 MRPS24 MRPS27 MRPS31 MRPS34 MRPS35 MRPS5 MRPS7 MRPS9 MRTFB MSH6 MTA1 MTCL3 MTHFD1L MTMR3 MTMR6 MTMR9 MUL1 MXRA7 MYH10 MYL6B MYL9 MYO18A MYO1B MYO9A MYT1L NADSYN1 NAPA NBAS NBEA NCSTN NDUFA10 NDUFA2 NDUFA3 NDUFA5 NDUFA7 NDUFA8 NDUFA9 NDUFAB1 NDUFAF4 NDUFAF7 NDUFB1 NDUFB11 NDUFB5 NDUFB6 NDUFB7 NDUFB8 NDUFB9 NDUFC2 NDUFS4 NDUFS6 NDUFS8 NDUFV3 NEK1 NF1 NFXL1 NIT1 NKIRAS1 NKRF NME7 NNT NONO NPC1 NPRL2 NPRL3 NRP1 NTMT1 NTN1 NTRK3 NUB1 NUBPL OCIAD1 OGFR OGT OSBPL10 OSBPL3 OTUB1 PAK5 PAPSS2 PARS2 PCDHGC3 PDE10A PDE1B PDGFRB PDHX PDK1 PDPK1 PDPR PELO PENK PET117 PEX12 PEX14 PEX5L PGRMC1 PHACTR1 PHB1 PHB2 PHLDA3 PHYHIP PIGBOS1 PIGS PIK3C3 PITPNM1 PJA2 PLIN3 PNCK PNMA1 PNPT1 POLDIP2 POMGNT1 PPFIA4 PPIL1 PPIL3 PPIP5K1 PPL PPP1R16B PRKAB1 PRKAG1 PRKAR1B PRKCB PRKCD PRMT2 PRPF31 PRRT3 PRX PRXL2A PRXL2B PSD PSMC3 PSMD8 PTCD1 PTEN PTK2B PTK7 PTN PTPDC1 PTPN4 PTPN5 PTPRM PTPRN2 PURA PURB PUS1 RAB10 RAB22A RAB28 RAB2A RAB30 RAB33B RAB3GAP1 RAB3GAP2 RABL3 RALGAPA1 RALGPS1 RANBP2 RAP1GAP2 RAP2C RAPGEF2 RAPGEF5 RARS2 RASA2 RASAL2 RASGRF1 RASGRP2 RB1CC1 RBM15 RCAN1 RCAN2 RCHY1 REEP2 REPS1 RER1 RHBDF1 RIC3 RIOX1 RIPK1 RMND5A RNF126 RNF146 RNF175 RNF214 RNF40 RPF2 RPL10 RPL10A RPL11 RPL18 RPL18A RPL23 RPL28 RPL34 RPL36A RPL38 RPL7 RPL7A RPL8 RPN1 RPS23 RPS27L RPS4X RPS6KA3 RPS6KA4 RPS6KC1 RPS8 RPTOR RUSF1 SACS SAMM50 SATB2 SCAMP5 SCAPER SCCPDH SCN1A SCO1 SDF2L1 SDSL SEC13 SEC23IP SEL1L SELENOH SEZ6L2 SFXN1 SH3GL2 SH3GLB2 SIRT3 SIRT5 SKIC2 SKIC3 SLC12A6 SLC16A7 SLC20A2 SLC22A23 SLC25A24 SLC25A42 SLC27A4 SLC30A9 SLC38A1 SLC39A7 SLC4A8 SLC60A1 SLC6A11 SLC6A15 SLC7A8 SLC8A1 SLMAP SMARCA2 SMCR8 SMIM20 SMPD4 SNAP25 SNUPN SNX12 SNX32 SNX4 SOX10 SPATS2L SPCS1 SPCS2 SPTB SPTBN4 SPTLC1 SRC SRPRA SRPRB SRXN1 SSR4 STAT1 STAT2 STAT5B STAT6 STING1 STK11 STK39 STOML2 STRIP1 STRN4 STX17 STX1B STXBP5L SUCLG1 SUGP2 SUN2 SUPT16H SYNE1 SYNE2 SYT3 SYT5 TAOK1 TAOK2 TARDBP TBC1D14 TBC1D20 TBC1D9 TBC1D9B TBCEL TBK1 TCAF1 TCEAL5 TCF20 TDRKH TGFBRAP1 THNSL1 TIAM1 TIMM17B TMED10 TMED2 TMEM11 TMEM126A TMEM160 TMEM181 TMEM35A TMEM94 TMX3 TNIP1 TNPO1 TOMM20 TOMM40 TOMM70 TP53I11 TPBG TPGS2 TRAF3 TRAP1 TRAPPC11 TRAPPC14 TRAPPC3 TRAPPC4 TRIM28 TRIO TRIP11 TRUB1 TSC1 TSC22D1 TSLIG3A TTC19 TUBA4A TUBA8 TUBB2A TUBB3 TUBGCP2 TUFM UBAC1 UBE2Q1 UBE3B UBE3C UBR2 UBR5 UBXN6 UNK UQCC1 UQCC2 UQCC6 UQCRB UQCRC2 UQCRQ USE1 USP11 USP20 USP31 USP33 USP35 UVRAG VCPIP1 VPS26A VPS26C VPS35L VPS41 VPS50 VPS53 VPS8 VWC2 WARS2 WBP1L WDFY1 WDR54 WDR59 WWP1 XIAP XPO4 XPOT YLPM1 YME1L1 ZC3H7A ZC3H7B ZDHHC2 ZFAND2B ZFYVE1 ZFYVE19 ZMPSTE24 ZNF622 ZSCAN18 ZW10

Column: ALZ-21-e14375-s001.xlsx-modules_DLB-M10_Unknown
Genes (137): ADA ADSS1 ALDH1A3 AMER2 AMPD3 ANLN APLP1 APOD ARHGAP45 ARID4B ASPA ATP5PF BACC1 BCAS1 BIN2 CASP1 CBFB CCDC28A CD200 CD59 CNDP1 CSRP2 CYB5R2 DNM1 DSG2 DTYMK ENTPD5 EPB41L3 ERBB3 ERMN EVI2A FAM107B FGF1 FLYWCH2 FNTA FRG1 FUCA2 GCFC2 GCSH GLRA3 GRIK2 GSPT2 HDAC1 HIRIP3 HMGN2 HMOX1 HSPA2 IWS1 JCHAIN JPT2 KAZN KRT10 KRT2 KRT9 LCLAT1 LDB3 LIMA1 LRRTM1 METAP2 MRPL22 MT-CO1 MT3 MTFR1L NAP1L5 NDUFA11 NDUFB4 NEFH NEFM NMT1 NPTX1 NRGN NT5DC1 NTAQ1 NUCKS1 OGFRL1 P2RX4 PAIP2B PANK2 PARD3 PIP4K2A PKIG PLXDC2 PMP2 PPP1R14A PPP1R1C PPP4R2 PRKACB PSMD4 PTGDS PTMA PYGL RAB27B RAB3B RAB9B RAE1 RBM28 RBP7 RCOR3 RDX ROBO2 ROMO1 RRBP1 SCD5 SEPSECS SH3BGR SHISA4 SHTN1 SLC4A2 SMPX SPP1 SYBU SYN2 TBC1D12 TBCA TBL2 TCEAL3 THBS2 TIMM9 TLE4 TMA16 TMA7 TMED5 TMSB10 TMSB4X TNC TOMM22 TRMT6 TWF1 TXNL4A UNC5B VAPA VPS72 WDR19 WDR33 WLS WTAP XRCC4

Column: ALZ-21-e14375-s001.xlsx-modules_DLB-M11_Translation_Synaptic
Genes (206): ABCE1 ACBD7 ACO2 ACSS1 ADD2 AKAP5 AKR7A3 ALDH3A2 ANK2 ANP32E AP1M1 AP2B1 APRT ARFIP2 ARG2 ARHGAP26 ARIH1 ARMCX3 ARPC3 ASAP2 ATP6AP1 ATP6V1F ATXN10 AURKAIP1 BABAM1 BABAM2 BAX BOLA3 C1QBP C1orf21 CA8 CAPRIN2 CBL CDC42 CDC50A CEP68 CHCHD4 CHGA CHGB CLPP CNKSR2 CNOT11 CNTN3 CRBN CST3 CYCS DDA1 DLD DLG2 DNAJA4 DNAJC6 EHD3 EIF3E EIF3M EIF4A2 EIF4G3 EPB41L1 EPG5 FAM114A2 FAM219A FARSB FBLL1 FBXL16 FBXW9 FDX1 FH FSD1 GAP43 GFM1 GIGYF1 GMPPA GPHN GPR158 GPRASP2 GPRIN3 GPT2 GRPEL1 GSK3A GSKIP GSTZ1 GTF2I HDAC8 HERC4 HOPX HPCAL4 HYPK IDS IGBP1 INPP4B INPP5J ISCU ITPKA ITSN1 JPH1 KCTD16 KIF21A LCMT1 LIN7B LRRC4B LSAMP LYRM1 LYRM7 MACROH2A2 MAP1LC3A MAP2K1 MAP6 MDH2 MPP3 MRM3 MRPL21 MRPL58 MRRF MTHFD2L MVD MYOM2 NAGK NAPB NDUFV3 NECAB2 NECAP1 NFU1 NIBAN2 NLGN1 NMNAT3 NPM2 NT5DC3 NTAN1 NXN OPHN1 OSBPL2 PALM2AKAP2 PALMD PDK2 PLCXD3 PLEKHB2 POLR3C PPIH PPM1E PPM1H PPP1R7 PPP3CA PRAG1 PRRC2B PTPMT1 RAB3A RABGGTB RC3H1 RCN1 RGS19 RNASE4 RNF170 RPL13 RPL13A RPL21 RPL27 RPL3 RPL30 RPL31 RPL4 RPL6 RPLP0 RPS24 RPS3A RPS6 RTN4IP1 SCAMP4 SCFD1 SCYL2 SDHAF4 SEMA4A SEPTIN3 SEPTIN7 SGIP1 SH3GL3 SHISA9 SLC1A3 SLC8A1 SLITRK1 SLITRK2 SMYD5 SNAP29 SNX7 SOD2 STAC2 STMN3 STRBP STRN SYT4 TACC2 TACO1 TESPA1 TIMM10 TMEM214 TNIK TPD52L1 TSR2 TSTD1 TTYH2 TXN2 UCHL3 UQCRFS1 USO1 USP12 USP7 VPS35 VPS45

Column: ALZ-21-e14375-s001.xlsx-modules_DLB-M12_Mitochondrial
Genes (76): ABCF3 ADCY9 ARHGEF9 ARL6IP1 ASPHD1 ATP5F1C ATP5MJ CACUL1 CAMKV CCDC51 CHRM4 COX7A1 COX7A2 COX7B DIRAS1 DNM1 DOP1A DZIP3 EEF1D ELMOD1 EMC4 FAM234B FHL2 GABRB1 GLRX5 GOPC GPAA1 HECTD3 KALRN KCNQ3 KIFAP3 LRFN2 LRRC49 MIGA1 MRPL43 MRPS25 MT-CO2 MT-ND3 MTCH2 MTIF2 MTX3 NCF2 NDUFA6 OXA1L PCCB PISD PNKD POGLUT1 PPP1R3F PPP1R9A PRKAR2B PTDSS1 PTP4A2 RDH11 RYR2 SCAMP2 SCFD2 SLC18B1 SLC4A10 SMYD3 SNX14 SPINT2 SUPV3L1 SZT2 TBC1D22B TCIRG1 TMEM161B TRAF2 TRAPPC12 TSFM UBR3 UCHL5 USP32 YTHDF1 ZFYVE26 ZNF512

Column: ALZ-21-e14375-s001.xlsx-modules_DLB-M13_Immune_response
Genes (71): A2M AFM AGT AKAP8L ALB AMBP APOA1 APOA2 APOH APOL1 AZGP1 C2 C3 C5 C6 C8A C8B C9 CCDC86 CDC16 CFB CFH CFI CIB1 CP CPN2 CTNNA1 ERCC4 F9 FGA FGB FGG GC GFAP GSN GUSB HP ITGB2 ITGB3 ITIH1 ITIH2 ITIH3 ITIH4 KLKB1 LCP1 MANBA METTL17 MICALL1 NAA20 ORM1 ORM2 PAIP2 PHKG1 PLG PON1 PROS1 RAPGEF6 SERPINA1 SERPINA3 SERPINA6 SERPINA7 SERPIND1 SERPINF2 SERPING1 SLC20A1 SMARCD1 SYT6 TF TMPO UTS2 WDR77

Column: ALZ-21-e14375-s001.xlsx-modules_DLB-M14_Synaptic
Genes (106): AAK1 ABCC8 ABTB3 ADGRB3 AJAP1 AJM1 AKAP10 ANKRD24 ANKS1B AP2S1 ARHGAP21 ARHGAP32 ARHGAP35 ATP1A1 BRSK1 CACNG3 CADM2 CAMSAP1 CD47 CEMIP2 COA3 CSMD1 CSNK2B CTNND1 CTNND2 CXADR DLGAP3 DMXL2 DNAJB2 DOP1B DTX3 EFNB3 EPHB6 FAM171B GABBR2 GABRA1 GABRA3 GAK GPM6B GRIN2A GRIN2B GRM5 HAX1 HCN1 HCN3 HECW1 IFT140 IQSEC1 IQSEC2 KCND3 KIAA0513 KIAA1549L KIRREL3 LINGO1 LRRFIP1 LY6H LZTS3 MACO1 MAP2K4 MAPK8IP1 MED29 MICAL3 NDUFB10 NFX1 NPTN OLFM3 PEAK1 PHF24 PI4KA PKP4 PLXNA1 PLXNA4 PPFIA3 PPP1R13B PPP1R9B PPP4R4 PRKCE PRRT2 PTPN9 PTPRA PTPRT RAB31 RELCH RNF141 RPH3A SHC3 SIPA1L1 SLC13A5 SLC1A4 SLC2A13 SLC32A1 SLC39A10 SLITRK5 SMPD3 SNPH SORBS1 SPAST SRCIN1 SRGAP3 SV2A TIMM50 TRIM32 UQCRH VTA1 WIPI2 ZNF598

Column: ALZ-21-e14375-s001.xlsx-modules_DLB-M15_Metabolism
Genes (86): ACO1 ADK AIFM3 AKR1B1 ALDH6A1 ALDH9A1 ALDOA AMT ANXA6 APBA2 ASL ATP6V1C1 BPNT1 CARHSP1 CAT CCT4 CCT7 CCT8 CHKB CRYL1 CRYZ CTSD DAP DDAH1 DDB1 DECR1 DECR2 ECHS1 EPM2A ETFA FHIT FKBP1A FN3KRP FSCN1 GABARAPL1 GATM GDI1 GLO1 GLUD1 GNPDA1 GNPNAT1 GPC5 GSTO1 HDDC2 HEBP2 HMGA1 HSPD1 LACTB2 MTAP MTPAP MTRES1 NAA25 NIPSNAP2 NPEPPS PDCD5 PFAS PGD PIN4 PKM PLEK PNP PPAT PPCDC PPM1A PPP5C PRRC2A PSAT1 PSMA4 PSMB1 RAB4A REXO2 RNPEP RPS12 RPS7 S100A13 S100A16 SELENBP1 SORD SPTLC2 SRM TATDN3 TMLHE UBA3 UGP2 USP39 VCP
